Gene lists read by software from the paper's tables and supplementary files (Rummagene). Names were converted to human gene symbols, whatever the organism studied; row order is not kept.

Genes (20): AKT1 BCL2L1 CASP3 CCND1 CREB1 EGFR ERBB2 ESR1 IL6 JUN MAPK14 MAPK3 MAPK8 MDM2 MMP2 MMP9 MTOR PTGS2 STAT3 VEGFA
Column: ECAM2021-2311486.nxml--Name; ECAM2021-2311486.nxml--Target
Caption: with luteolin and naringenin of the top 20 key target proteins are shown in **Table 4**  The binding energies of top 20 key target proteins with luteolin and naringeninAKT1EGFRIL-6VEGFAMAPK3CASP3JUNSTAT3CCND1MAPK8ERBB2ESR1MMP9PTGS2MAPK14BCL2L1MTORCREB1MMP2MDM2

Paper: PMC8660205
